Paper: PMC6011083
Gene lists read by software from the paper's tables and supplementary files (Rummagene). Names were converted to human gene symbols, whatever the organism studied; row order is not kept.

Column: JIR2018-6451298.nxml--Protein
Caption: was evaluated according to degree centrality, betweenness centrality, and subgraph centrality, respectively, in CytoNCA (**Table 2**)  Top 5 genes evaluated by degree centrality, betweenness centrality, and subgraph centrality in the protein-protein interaction networkLCKCXCR4CD3GGNG2IFNG
Genes (5): B2M, CD3D, CD3G, IFNG, LCK

Column: JIR2018-6451298.nxml--Protein_1
Genes (5): ACACB, EGF, LCK, PIK3CG, TNF

Column: JIR2018-6451298.nxml--Protein_2
Genes (5): CD3G, CXCR4, GNG2, IFNG, LCK
